Paper: PMC12469401
Source: Rummagene, which extracts columns of genes from supplementary tables. Genes are given as human symbols even where the study used another organism, and not in the table's order.

Column: healthcare-13-02383.nxml-Table_1-Nearest_Gene
Genes (9): APOC1, APOC4, APOE, BCAM, BCL3, CEACAM16, CLPTM1, NECTIN2, TOMM40
